Paper: PMC8593250
Gene lists read by software from the paper's tables and supplementary files (Rummagene). Names were converted to human gene symbols, whatever the organism studied; row order is not kept.

Column: DataSheet1.docx-0-Gene
Caption: Click here for additional data file
Genes (11): APC CSMD1 FAT4 FLG MUC16 MUC4 OBSCN PCLO SYNE1 TP53 TTN

Column: DataSheet1.docx-0-Gene_1
Caption: Click here for additional data file
Genes (10): DNAH11 FAT3 FBXW7 LRP1B MUC5B NEB PIK3CA RYR2 USH2A ZFHX4

Column: fgene-12-762160.nxml--Gene
Caption: prognosis of COAD, we further performed Kaplan–Meier analysis. The calculation results of KM analysis (**Table 2**)  The clinical prognostic calculation results of gene mutations related to TMBPIK3CAMUC5BTP53FBXW7MUC16FAT3APCPCLOOBSCN
Genes (10): CSMD1 FLG LRP1B MUC4 NEB RYR2 SYNE1 TTN USH2A ZFHX4

Column: fgene-12-762160.nxml--Gene_1
Genes (9): APC FAT3 FBXW7 MUC16 MUC5B OBSCN PCLO PIK3CA TP53
